Source: Rummagene, which extracts columns of genes from supplementary tables. Genes are given as human symbols even where the study used another organism, and not in the table's order.

Genes (5): CCL2, IL17A, IL18, IL2, IL6
Column: main.pdf-3-Unnamed_0; main.nxml--Unnamed_0
Caption: + T cell cytotoxicity as assessed by CD107a expression and results are presented in **Table 2.**  Correlation between serum levels of proinflammatory cytokines and CD4/CD8 T cells expressing CD107aIFN-γIL-1βIL-2IL-6IL-8IL-18IL-17MCP-1TNF-α

Paper: PMC10089671
